Paper: PMC8926273
Gene lists read by software from the paper's tables and supplementary files (Rummagene). Names were converted to human gene symbols, whatever the organism studied; row order is not kept.

Column: pgen.1010059.s013.xlsx-Feuil1-Gene_symbol
Caption: Dusp10, Hspa1a, Hspa1b, and Rps6Ka5 were upregulated, and Map2k3 was downregulated (Fig 5B and **S3 Table**)  Differential expression of the 223 genes belonging to the MAPK signaling pathway of KEGG database (corresponding to the PLC/IP3/PKC/ERK signaling pathway) in the transcriptomic data of Col3a1+/G182R mice.Significant differential expressed genes are mentioned in bold. Genes not found in transcriptomic data are highlighted in grey. Adjusted p-value with the Benjamini-Hochberg method.(XLSX)  Click here for additional data file
Genes (267): AKT1 AKT2 AKT3 ARRB1 ARRB2 ATF2 ATF4 BDNF BRAF CACNA1A CACNA1B CACNA1C CACNA1D CACNA1E CACNA1F CACNA1G CACNA1H CACNA1I CACNA1S CACNA2D1 CACNA2D2 CACNA2D3 CACNA2D4 CACNB1 CACNB2 CACNB3 CACNB4 CACNG1 CACNG2 CACNG3 CACNG4 CACNG5 CACNG6 CACNG7 CACNG8 CASP3 CD14 CDC25B CDC42 CHP1 CHP2 CHUK CRK CRKL DAXX DDIT3 DUSP1 DUSP10 DUSP14 DUSP16 DUSP2 DUSP3 DUSP4 DUSP5 DUSP6 DUSP7 DUSP8 DUSP9 ECSIT EGF EGFR ELK1 ELK4 FAS FASLG FGF1 FGF10 FGF11 FGF12 FGF13 FGF14 FGF16 FGF17 FGF18 FGF19 FGF2 FGF20 FGF21 FGF22 FGF23 FGF3 FGF4 FGF5 FGF6 FGF7 FGF8 FGF9 FGFR1 FGFR2 FGFR3 FGFR4 FLNA FLNB FLNC FOS GADD45A GADD45B GADD45G GNA12 GNG12 GRB2 HRAS HSPA1A HSPA1B HSPA1L HSPA2 HSPA6 HSPA8 HSPB1 IKBKB IKBKG IL1A IL1B IL1R1 IL1R2 JMJD7-PLA2G4B JUN JUND KRAS LAMTOR3 MAP2K1 MAP2K2 MAP2K3 MAP2K4 MAP2K5 MAP2K6 MAP2K7 MAP3K1 MAP3K11 MAP3K12 MAP3K13 MAP3K14 MAP3K2 MAP3K20 MAP3K3 MAP3K4 MAP3K5 MAP3K6 MAP3K7 MAP3K8 MAP4K1 MAP4K2 MAP4K3 MAP4K4 MAPK1 MAPK10 MAPK11 MAPK12 MAPK13 MAPK14 MAPK3 MAPK7 MAPK8 MAPK8IP1 MAPK8IP2 MAPK8IP3 MAPK9 MAPKAPK2 MAPKAPK3 MAPKAPK5 MAPT MAX MECOM MEF2C MKNK1 MKNK2 MOS MRAS MYC NF1 NFATC2 NFATC4 NFKB1 NFKB2 NGF NLK NR4A1 NRAS NTF3 NTF4 NTRK1 NTRK2 PAK1 PAK2 PDGFA PDGFB PDGFRA PDGFRB PLA2G10 PLA2G12A PLA2G12B PLA2G1B PLA2G2A PLA2G2C PLA2G2D PLA2G2E PLA2G2F PLA2G3 PLA2G4A PLA2G4B PLA2G4E PLA2G5 PLA2G6 PPM1A PPM1B PPP3CA PPP3CB PPP3CC PPP3R1 PPP3R2 PPP5C PRKACA PRKACB PRKACG PRKCA PRKCB PRKCG PRKX PTPN5 PTPN7 PTPRR RAC1 RAC2 RAC3 RAF1 RAP1A RAP1B RAPGEF2 RASA1 RASA2 RASGRF1 RASGRF2 RASGRP1 RASGRP2 RASGRP3 RASGRP4 RELA RELB RPS6KA1 RPS6KA2 RPS6KA3 RPS6KA4 RPS6KA5 RPS6KA6 RRAS RRAS2 SOS1 SOS2 SRF STK3 STK4 STMN1 TAB1 TAB2 TAOK1 TAOK2 TAOK3 TGFB1 TGFB2 TGFB3 TGFBR1 TGFBR2 TNF TNFRSF1A TP53 TRAF2 TRAF6
